Paper: PMC6415444
Gene lists read by software from the paper's tables and supplementary files (Rummagene). Names were converted to human gene symbols, whatever the organism studied; row order is not kept.

Column: polymers-10-00546.nxml--Polymer_Code; polymers-10-00546.nxml--Polymer
Caption: which the transmittance became less than 1% [29], and the dada is summarized in **Table 2**  The thermal resistant, mechanical, optical, and surface properties of PI filmsTg (°C) DMAPI-1PI-2PI-3PI-4PI-5PI-6
Genes (5): PI3, SERPINA4, SERPINB1, SERPINB5, SERPINB6
